Source: Rummagene, which extracts columns of genes from supplementary tables. Genes are given as human symbols even where the study used another organism, and not in the table's order.

Genes (197): RPS25 PAIP1 RPS12 ERCC2 RBM25 RAP2A GARS1 CCT4 RPL3 HPRT1 VPS16 DPH1 DDX60 PRPF8 CYP24A1 RFC5 LCMT2 UMPS SEC13 CPSF3 RPL36 EIF3L PSMC2 SF3B3 EIF3I CCT2 SMC2 EXOSC6 SF3A1 EFTUD2 CCT3 OSGEP MCM7 DIS3 ADA NOP56 EIF3C PARK7 DHX57 NAPRT TCP1 POP4 RAN CNOT4 RPL23 MCM5 THOC2 LSM7 CDC5L PANK1 H2BC21 GRWD1 RPS16 VPS11 MCM4 SRCAP TRAF3IP2 PSMD3 UBA1 RPS26 HAT1 VPS18 CNOT1 UBA2 PSMD14 PEPC PANK2 POLR2B RPL5 PSMC4 POLR3B CTPS1 PSMC1 RFC1 RPS15 RPS2 HSPA1A RPL19 SOD2 CCT8 RPS19 SRP72 CHD1 RPA1 HSP90B1 MCM2 SF3A3 GLS TARS1 ORC5 HMGB3 MCM3 TRAPPC8 CS MCMBP SRPK2 UFD1 ISYNA1 CCT5 CCT6A DDX39B SMC1A EIF3G MIF EXOSC3 RPS4X EIF3D WDR82 TP53RK PDX1 SF3B5 SMARCA1 SNU13 PPCS LRR1 RPS18 APP KIF11 DDX5 RPS11 ADSL BDP1 VPS35 TKT RPS9 UPF1 SEC24A HSPD1 ABCE1 CCT7 RPS24 PSMC5 WDR36 RING1 PLAA CUL1 RFC4 DHX15 GEMIN6 KAT2A SRP54 POLR2C OAT DCP2 SMC3 CCL4 AIFM1 PRMT5 ADA2 MCM6 DBR1 RPL38 RPL28 FLNA NPLOC4 CELF1 GMPS RPL35 PRPF3 TGFBRAP1 AQR MED17 WDR3 RPL4 RPL27 POLR2A RPL32 GAPDH RFC2 RPN2 CNOT9 TMEM245 RPL6 HSPA2 AP1M1 MED4 PRPF19 RPN1 RPS3A EIF3A PABPC1 GTF2H4 NOP58 RACK1 EIF3B NR2E3 OSBPL2 FLVCR2 DDX42 AHCY PLVAP SDHA SRPK1 CELF2 PES1 DKC1 MORN1
Column: ppat.1009351.s013.xlsx-Proteomic_data_1019700-GFP_IP-Unnamed_3
Caption: Fig 1A and **S1A and S1B Table**  Proteomic analyses of GCN5 associated complex.(A) Proteomic data from GCN5-PTP TAPs. (B) SAINT analysis of GCN5-PTP TAPs. (C) Proteomic data from PHD1-Myc IPs. (D) SAINT analysis of PHD1-Myc IPs. (E) Proteomic data from PF3D7_1019700-GFP IPs. (F) SAINT analysis of PF3D7_1019700-GFP IPs. (G) Proteomic data from PfGCN5-GFP IPs at ring stage. (H) SAINT analysis of PfGCN5-GFP IPs.(XLSX)  Click here for additional data file

Paper: PMC8396726
